Gene lists read by software from the paper's tables and supplementary files (Rummagene). Names were converted to human gene symbols, whatever the organism studied; row order is not kept.

Genes (101): ACTN3, ACTR3, AKT2, APP, AQP4, AREG, ASAH2, ATP1A1, ATP2A1, CA2, CASP12, CAST, CDH16, CDKN1A, CFTR, CKM, CLCA2, COQ8A, COX6A2, CRYAB, CRYGC, CSRP3, CTTN, CYTH1, DDIT4, DNMT3A, EGF, EIF3C, EIF4H, ENO3, ESS2, FETUB, FOSL1, FXYD4, G0S2, GADD45A, GDF15, GJA1, GPRC5B, GPSM1, HJV, HPGD, HRC, IFIT2, IFIT3, IVL, JUNB, KLHL41, KLK10, MAPRE1, MOXD1, MX2, MYBPC1, MYBPH, MYF6, MYH13, MYH8, MYL3, NAMPT, NR4A3, OCM, P2RX2, PCP4, PGAM2, PLAGL1, PLAT, POR, PPP2R1A, PRKX, PRSS35, PTGES, PYGM, QSOX1, RHOV, RYR1, S100A8, S100A9, SCD, SCD5, SCGB1A1, SECTM1, SERPINB3, SFTPC, SLC15A1, SLN, SMPX, STX6, TLR4, TMPRSS11D, TNNI2, TNNT3, TOM1, TPM1, TRDN, TRIM54, TUBB3, U2AF2, UPK1B, VAPB, XIAP, ZFP36
Column: v1.xml-Table_1-Gene_Symbol

Paper: PMC2650087
